Gene lists read by software from the paper's tables and supplementary files (Rummagene). Names were converted to human gene symbols, whatever the organism studied; row order is not kept.

Genes (1116): CD59, EEF1D, IFNAR2, TREX1, CDKN1B, RNASEH2C, AMACR, PCNA, SMPD1, PLD3, ACAT1, AK1, TK1, GLI3, AK5, ORC1, BACE1, AP4M1, DNMT1, PFKFB4, TG, LYL1, TRPA1, POLR1F, NSD2, CAMK4, COQ3, SHANK3, SMG6, BMF, GPAT2, PRKAR2B, NAPA, PROS1, LTBP1, UBR5, UNG, MYH15, CYP27A1, NUP62, LUM, MACROH2A2, EPHA5, SF3B4, TUBB2B, NDUFB11, NCAM1, RRM1, CDKN1C, TOMM40, ZMPSTE24, EME1, PLA2R1, VCAN, MED13L, EIF2B1, CD81, MRI1, PRCP, MSH6, BDNF, ERCC2, POLA2, AGPS, MSH2, GCNT2, UBE2O, RPL15, TMSB4X, MRPL15, FZD2, CDC45, SAE1, PSMD1, RAF1, CHST3, NXT2, INPP5K, SNF8, ABLIM3, CPE, RPTOR, DHODH, U2AF2, CTSA, HCFC2, HPSE, BAG2, PIAS2, LIFR, WNT6, PLTP, SPTLC3, APIP, FKBP5, RBX1, CD33, NME4, ABAT, TPM3, JAM2, BCL3, NTPCR, DHFR2, CPT1A, FH, KL, B4GALT1, AP2S1, GPAM, RHOG, ST3GAL2, HDAC3, DDX46, NADK, L1CAM, SSX1, IFNGR1, MYL9, DAPK2, PTGES, ALG12, DGKD, MAN2C1, GNS, GBA1, PFKFB3, ALS2, CS, KCNE3, COL7A1, MT1M, COL5A1, CETN2, LMNA, GNAO1, FBXL3, TUBA1B, GNG11, RASGRP3, SSR2, PDHX, PHPT1, PLEKHO2, C2, AKT1S1, DOLK, FEN1, WNT11, EIF3C, GUSB, WNT5B, PRPF31, TUBA1C, BMAL1, G6PC3, PRDM4, SMAD9, CNOT9, RGL1, HLA-DMA, PIGQ, UCHL1, CDA, PEX10, CYP1B1, GPAT4, HS2ST1, ATP6V1C1, PPM1D, MDH1, EXO1, PXMP4, MARCKSL1, HLA-E, MAD1L1, ECHS1, CDC20, PKM, KCNMA1, MCOLN1, DOCK1, GCLM, PYCR3, HK1, SH3GL3, AKR1B1, FPR2, RPL22, PTGFR, NAA38, GBE1, DNAI1, PSMD4, CHRM4, LIG1, PPP1R3C, TDO2, DNAJB11, CDC37, GTF2IRD1, ITGAE, CPSF7, CNTF, NOP56, SCN1A, PFAS, SPHK2, TPM2, RBKS, MYLK4, GALK1, ACACB, IL7R, SEMA4D, TENT4A, DCN, LAMA2, PARP1, ATP1B1, SLC40A1, RHEB, MAPK12, TPI1, CFD, NNMT, CAT, CTBP1, NCOR2, CRAT, MRPL32, CAMK2G, HLA-A, RANBP3, MTHFD2L, UBE2D4, COL5A2, SUMO3, E2F1, MIF, ALYREF, OR2S2, ATF2, NFYC, RPN1, CCNG1, CASC3, CYP7B1, COMT, MMP7, HNRNPU, APH1B, SMAD7, IL1R1, REV3L, RARA, CCNE2, CPSF6, SELPLG, GNPTG, CACNA1C, SEC11C, TRIM37, LAPTM4B, THBS2, BRCA2, BRCA1, SEPTIN6, SEPHS2, TBXAS1, VEGFB, SOD2, ENO2, STT3A, PDE4A, PGK1, PRIM1, ECHDC1, RAMP2, NPAS2, SOAT1, NDST1, PLCG1, GNAI2, RFC3, ABCB6, MRPS11, CYP2U1, CTH, RUNX2, CACNA2D3, ACAA2, SRSF9, TUBB, NFYB, STMN1, ATP6V0E1, ACSL1, MYBL1, EXOC7, CHST12, H2AX, TLN2, PON2, POM121, MLH1, OS9, RAN, SRSF3, TFAM, SARDH, MYL6, CDKN2C, PRKCSH, TBC1D1, PSMC5, ARHGAP35, FAAP24, MAPK8IP2, MRPS16, PRPF19, PNPLA2, TIMP1, MGAT5B, CTSO, GPI, ZBTB17, FZD7, TGFB2, YWHAQ, ARPC3, COL9A2, SIRPA, PSMD3, RAB31, MAGED1, ALG5, KEAP1, AADAT, INSR, FOLR1, XRCC5, TXNRD1, SIN3A, FZD1, HARS1, RET, SRSF1, SCARB1, COQ7, RASA3, IRAK3, RPL27A, SEC61G, SF3B1, MAP3K12, RGS2, SLIT3, ARNT, COX5A, RFC5, RAPGEF4, B3GALNT1, RPS14, TPP1, HSPA5, RBM17, MED4, PPP1CA, CPT1C, NADSYN1, GGA2, NPY1R, INPPL1, PIGW, FBXO43, SSR4, CPEB1, GNG4, MYH10, AFP, POLR2E, TOP3A, GTF2H1, EIF3B, FAU, GALNS, MCM7, C1R, TAOK2, VCAM1, KPNB1, TNFRSF19, PSMC3, ACADVL, UBE2C, AP1M1, CREM, WFS1, CYB5R3, SKIC8, PIGK, TRPC1, SNRPD1, HSP90B1, AVPR2, HMOX1, NR1H3, ORC6, RPN2, PDIA6, SMPD4, ADI1, SNAP29, ID2, TFPI, SGSH, ARHGDIA, THOP1, UPRT, RALA, MAP3K8, STAM, GTF2F1, SH2B1, GSTM3, HOXA11, MGRN1, NUP85, CFI, SLC1A1, CDC6, ARRB1, FOSL2, KIF5C, TNFSF13B, DTX3, GAPDH, TPM4, NUP54, FUCA1, ACTG1, PINK1, VCP, ENAH, GGH, RPLP2, HMGB1, PLOD1, PREX1, FIP1L1, PRICKLE2, NDUFA12, ORAI2, RPP40, ADSL, PAX8, PUF60, MC1R, IPMK, AMPH, LPCAT2, RNASEH2A, MCM5, CALD1, AP2M1, CHST10, ITGAV, LPIN3, ATP2B1, SH3BP2, UBE2R2, CCN2, MBOAT7, RASSF1, BUB1B, EFNA1, PSMD2, PHLPP1, CSNK1D, RPS10, CD63, LLGL1, MYL6B, CXCL2, EIF3CL, STAG1, MCRS1, BAX, AGA, GGCX, MBD4, EXT1, ABCB10, GTSE1, IGFBP3, TRAF1, COL3A1, TXNRD2, RPS20, GRHPR, GNA11, LPAR1, MED16, PSMB1, RAPGEF2, CALR, UGCG, NRP1, CH25H, ITGA5, WNT5A, HERC3, GALE, SGCB, CPOX, CSF1R, IQSEC1, GANAB, SIAH1, RBL1, GSTM4, TRA2B, PXMP2, B3GLCT, SPHK1, RAMP1, ATF1, GNA12, SQSTM1, BAMBI, AP2A2, ITGB1, ALDOC, SMOX, FTH1, PEX3, FECH, MGAT4B, FTMT, RPP14, ARHGEF12, NUCLEOLIN, POMT1, PLPP1, ARHGEF26, POP7, COX11, VEGFC, DPM1, USE1, HEXA, TNFRSF8, PIGS, SRM, SEMA6C, ABCC2, ENPP1, NLN, TRA2A, SMC3, PTDSS2, FAHD1, PLA2G15, PAFAH1B1, MBTPS1, IL17RA, RECK, CCNE1, PTGER3, ST3GAL4, MRAS, GPS2, GLA, PSAP, UTP18, LAMC1, MRPL20, PDGFC, VIM, PRKCA, HDAC6, IDI2, GYS1, COXFA4, COL1A2, ID3, HS3ST3B1, ERCC1, ALG14, NUMBL, DEGS1, GPX3, BCKDHB, CA8, POLE3, CSF1, DDX42, AGPAT4, CTSS, MCM6, CRY1, PPP2CA, PTGER4, COL6A1, RPP25, UPF3A, NQO1, POLR3C, UFD1, MAPK7, P2RX6, MPI, FANCC, SETD1A, ROBO3, COL18A1, PGAM1, PPP3CC, HNRNPM, TNC, RPL5, CACYBP, ANAPC11, CDK4, SETD1B, HTR7, COQ2, DNA2, ATP6V0A2, SMS, DPP4, TAF11, AKR1C1, SRSF6, LMO7, FBXO5, BRIP1, MGLL, ACTB, BID, RARS2, MCM2, CXCL1, SRSF2, ARSA, PIGX, HOXD10, PHYH, TNFRSF1B, S1PR3, EMD, HPRT1, PDE5A, ATP6V0D1, DAGLB, TWIST2, LRRK2, PRKDC, POFUT1, EXOSC9, SLC18A2, ALAD, IL6, HACD1, TFDP1, NOP58, TAF9B, ABCA5, NAGA, H2AZ2, NRF1, CAMKK1, SEC61B, FMO3, PEX19, ABCC4, DGKG, POM121C, UST, UBE2E3, CLK1, SCARB2, GSR, IL6ST, PLA2G4C, SLC9A6, RPS9, PFKL, SART1, PARVA, TEAD2, DGAT2, SAR1A, CADM1, CADM3, UAP1L1, CHPF2, NLGN2, RHOBTB1, ZEB2, POLR2L, CKAP4, ECH1, MITF, C3AR1, PIK3CD, EZH2, MT1E, DERA, MAPK8IP3, SMAP2, LAMP1, ATP5MG, CNOT8, EPHX1, CXCL3, IRS1, CDC5L, PIGT, GGT7, TELO2, SNRPC, CLTCL1, GALM, PHKG2, EPHA4, EEF2, PSMD6, PKIA, SUFU, CHKA, SDC4, GCNT1, PPP1R15A, SS18, ESPL1, NDUFB6, GADD45B, EIF4G1, ANAPC5, P4HA2, ALDH5A1, NTF3, PRLR, SKP1, CRTC1, NRG1, TTF1, FTL, UNC13B, LAMP2, TAF7L, CANX, STIM1, POLR2G, PKMYT1, ADORA2A, PPIL2, MYH9, P4HB, APBB1, ADRA1D, POLD2, EWSR1, DNM1, BCL2L11, HAAO, NR3C1, PDCD6IP, SEMA5B, CA12, PSTK, NPLOC4, TAF6, MTR, MAN2B2, SRP9, SPCS2, TOP3B, NSF, FGF2, RRAGB, SEPHS1, PSMC4, PRPF6, ELAVL1, AP2A1, TBXA2R, SYNJ2, LPAR4, AP1S2, GPR156, GNAS, DKC1, ZBTB16, EXTL2, RMI1, NPR2, POLE, SRP14, PLK1, CD70, CCR10, NEIL3, CBR3, PDIA4, DDB2, MARCKS, SEMA3C, TPCN2, MMP2, SUMF1, RFC2, DYNC2H1, ABL1, VAC14, CDIPT, PAPSS2, ACADS, LPIN2, THBS3, RPS5, DYNC1LI1, FZR1, CHSY1, NHEJ1, MGAT1, MAPK11, MYLK, PKN3, AKR1C3, ALG2, CSTF2T, BTG3, TXNDC5, NDUFB2, NEDD4, TACC3, ERBIN, AUH, TBKBP1, BTG1, TRAK2, RPS27L, GABARAP, HSD17B10, PRXL2B, PDE3A, STEAP3, CD68, EREG, ALPP, EGLN2, TAF6L, E2F2, POLD1, ASAP3, ASAP1, SOD1, HNRNPUL1, GSTA4, DDOST, USP1, CUL1, PGM1, TUBB4B, MCM3, ST6GALNAC6, SIPA1L2, BCAT1, FLNC, EIF3G, SEC61A1, BNIP3, TRPM8, B4GALT7, FLNA, FPR1, PFKP, DNAJC3, SNRPB, CLTA, TRPM2, HSPA9, DARS1, THRA, RANBP1, XRN2, SMAD6, IDH2, CNTNAP1, IL17RB, UROS, FYN, HNRNPK, B4GALNT1, MYBL2, GPX4, CTTN, SLC8A1, PLK4, CHST14, COL6A2, SNAP25, UTP4, RAB8A, PLRG1, G6PD, RAC1, PLAA, PARP3, KSR1, UBB, NDUFA11, ATG3, TUBB3, GAS1, SKIC2, TWIST1, MSI2, OGG1, ATP5MC2, ANGPT1, SIRT1, ELK1, WDR33, UBE2L3, ENPP2, ICMT, PTEN, BTD, ROBO1, HGS, STK36, MED24, PMS2, JAM3, P4HA1, NCK2, VAPA, RARB, DNAJB12, SARS2, LMAN2, RIN1, KPNA2, MMP16, CSTF1, PDE6G, MUTYH, NFATC2, GUCY1A2, NGF, CERK, DDX3X, TFRC, METTL6, RRM2, PIP4K2A, SDC2, HADHB, ZEB1, POLR3B, GXYLT2, MRPL27, PI4KB, DDX5, MAP2K6, POGLUT1, MAN1B1, SDC3, ALDOA, PPP2R3A, NT5C2, RORA, SLC19A1, XRCC6, P4HA3, EIF3I, NDUFA13, POLR3H, DHFR, PRKACA, IMPA2, RBMX, MRPL28, MRPL14, UROD, NME3, POLE4, BPNT2, WNT10B, NUP153, FOXO6, DTYMK, WWP2, TCF7, NVL, PIM1, ANAPC13, NDUFA6, EIF4A3, APOC3, CHPT1, LAPTM4A, CARS2, CREB3L1, BMP2K, LFNG, CLDN23, GMPPB, TFDP2, CDCA5, DECR2, CCL5, FANCA, LDB1, CXCL12, CA9, HAT1, NAGLU, CHMP2A, SNRNP200, EYA1, CD7, PDE7B, LHPP, MGST3, C1S, PDXP, TYMS, DNAH1, PRKCE, UBE2N, S1PR1, CCNB3, MOCS1, DCTN2, MAT2A, EFNA5, PDK1, BIRC5, ITPA, COXFA4L2, H2AZ1, SLC25A5, GLI2, TCN2, GTF2F2, PRKG1, GALNT10, MUC7, PDGFRB, RAB11FIP3, ATP6V0E2, RAE1, MCM4, MRC2, F8, SLC16A2, THY1, GSPT1, NMNAT2, FUCA2, E2F3, DAZAP1, DPYSL2, ALG1, TEC, PDIA3, HS3ST3A1, CDH2, TACR1, TPMT, MRPS18C, PPIF, MAF, C1GALT1C1, PTPRJ, CCNA2, SEC11A, RRAGA, CTSZ, KYNU, TRIP6, THEM4, PPP1CC, ZYX, POFUT2, SHMT1, GSTM2, ACVR1, SERPING1, DUSP3, CTSF, ACO1, PNMT, DNAH2, RPP30, GLB1, PGAM2, AXIN2, MAVS, HDAC10, PGD, SCN1B, RPL11, CCL28, HDAC1, ITGA4, STX2, SEMA3G, PLOD2, TUBA1A, GJA1
Column: 41598_2017_19010_MOESM11_ESM.xlsx-LN2_x_LN3-Unnamed_13
Caption: to them (Table 1 and Supplementary Table 6). Supplementary Tables 6A (p- values) and **6B**  Supplementary table 6B

Genes (25): EDAR, TRPV6, DUSP4, HMGCS1, CDH4, NOG, PARD6B, SFRP1, CACNG4, PLCG2, P2RY2, MVK, EPHA3, CXADR, SCNN1A, CARD11, PKP2, RPA4, SQLE, HMGCR, RSAD2, BHLHE41, IRF1, HSD11B1, CMPK2
Column: 41598_2017_19010_MOESM11_ESM.xlsx-LN2_x_LN3-Unnamed_15
Caption: to them (Table 1 and Supplementary Table 6). Supplementary Tables 6A (p- values) and **6B**  Supplementary table 6B

Genes (22): TNFRSF9, TBL1X, KITLG, EEF1A2, EEF1A1, PPARG, SNAI2, PLAAT3, ASPSCR1, BAG1, PHLPP2, PI4KA, ANAPC2, SLC4A2, COL1A1, INHBB, FGFR1, IL1R2, XYLT1, SEMA5A, EGLN1, ARHGEF11
Column: 41598_2017_19010_MOESM11_ESM.xlsx-LN2_x_LN3-Unnamed_19
Caption: to them (Table 1 and Supplementary Table 6). Supplementary Tables 6A (p- values) and **6B**  Supplementary table 6B

Genes (12): RGS14, IL12RB2, DMBT1, IL1B, IL24, CSF3, FES, PPP2R2C, BTG2, CXCL10, CXCL11, APOE
Column: 41598_2017_19010_MOESM11_ESM.xlsx-LN2_x_LN3-Unnamed_21
Caption: to them (Table 1 and Supplementary Table 6). Supplementary Tables 6A (p- values) and **6B**  Supplementary table 6B

Paper: PMC5792437 (part 66 of 66)
